Paper: PMC10019489
Source: Rummagene, which extracts columns of genes from supplementary tables. Genes are given as human symbols even where the study used another organism, and not in the table's order.

Column: iovs-64-3-24_s004.xlsx-Genes_for_OTSP2-Supplementary_Table_S1_The_gene_list_of_the_ophthalmic_targeted_exome_sequencing_panel_included_736_genes
Caption: software (Karnataka, India). The gene list of the target gene panel is shown in **Supplementary Table S1**  Supplement 4
Genes (731): AAAS ABCA4 ABCB6 ABCC6 ABHD12 ABHD5 ACBD5 ACO2 ACOT1 ACOX1 ACTA2 ACTB ACTBL2 ACTG1 ACVRL1 ADAM9 ADAMTS10 ADAMTS17 ADAMTS18 ADAMTS2 ADAMTSL4 ADGRA3 ADGRV1 ADIPOR1 AFG3L2 AGBL1 AGBL5 AGK AGPS AGRN AGXT AHI1 AHR AIPL1 AIRE ALDH18A1 ALDH1A3 ALDH3A2 ALDOA ALG1 ALG2 ALG3 ALG6 ALMS1 ALX1 ALX3 AMACR ANTXR1 AP3B1 AP3D1 APOA1 APTX ARHGAP31 ARHGEF18 ARL13B ARL2BP ARL3 ARL6 ARR3 ARSB ARSG ARX ASAH1 ASB10 ASPA ASPH ASRGL1 ASXL1 ATAD3A ATCAY ATF6 ATIC ATM ATOH7 ATP13A2 ATP1A3 ATP7B B3GALNT2 B3GAT3 B3GLCT BBIP1 BBS1 BBS10 BBS12 BBS2 BBS4 BBS5 BBS7 BBS9 BCOR BCS1L BEST1 BFSP1 BFSP2 BLM BLOC1S3 BLOC1S6 BMP1 BMP4 BSG C1QTNF5 CA2 CA4 CABP4 CACNA1F CACNA2D4 CANT1 CAPN5 CASK CBS CC2D2A CCDC88A CCT2 CDH23 CDH3 CDHR1 CENPF CEP164 CEP19 CEP250 CEP290 CEP78 CERKL CFAP410 CFAP418 CFH CHD7 CHM CHMP1A CHMP4B CHN1 CHRDL1 CHRNA1 CHRND CHRNE CHST14 CHST6 CIB2 CISD2 CLCC1 CLCN7 CLDN19 CLN3 CLN5 CLPB CLRN1 CNGA1 CNGA3 CNGB1 CNGB3 CNNM4 COA8 COL11A1 COL18A1 COL2A1 COL4A1 COL4A2 COL4A3 COL4A4 COL8A2 COL9A1 COL9A2 COL9A3 COLQ COX10 COX15 CPSF1 CRB1 CREBBP CRIM1 CRPPA CRTAP CRX CRYAA CRYAB CRYBA1 CRYBA2 CRYBA4 CRYBB1 CRYBB2 CRYBB3 CRYGB CRYGC CRYGD CRYGS CSPP1 CTC1 CTDP1 CTNNA1 CTNNB1 CTNS CTSA CWC27 CYP1B1 CYP27A1 CYP4V2 DCN DDX11 DGUOK DHCR7 DHDDS DHODH DHX38 DNA2 DNM1L DNMT3A DOCK6 DPM1 DRAM2 DST DTHD1 DTNBP1 EBP ECEL1 ECM1 EDN3 EDNRB EFEMP1 EIF2B1 EIF2B2 ELOVL1 ELOVL4 EMC1 ENSA EP300 EPG5 EPHA2 ERBB3 ERCC1 ERCC2 ERCC3 ERCC4 ERCC5 ERCC6 ERCC8 ESCO2 ESPN EXOSC2 EYA1 EYS FA2H FAM111A FAM161A FANCA FANCG FBLN5 FBN1 FBN2 FBXL4 FDX2 FDXR FGFR2 FKBP14 FKRP FKTN FLNA FLNB FLVCR1 FNBP4 FOXC1 FOXC2 FOXE3 FOXL2 FRAS1 FREM1 FREM2 FRMD7 FTL FXN FYCO1 FZD4 FZD5 GALC GALK1 GALNS GALNT15 GALT GBA2 GCNT2 GDF3 GDF6 GFER GH1 GJA1 GJA3 GJA8 GLA GLB1 GLIS3 GM2A GNA11 GNAT1 GNAT2 GNB3 GNPAT GNPTG GP1BA GPR143 GPR179 GRIP1 GRK1 GRM6 GRN GSC GSN GTF2H5 GUCA1A GUCA1B GUCY2D HADHA HARS1 HCCS HDAC6 HDGFL3 HESX1 HEXA HEXB HGSNAT HK1 HMGB3 HMX1 HOXB1 HPS1 HPS3 HPS4 HPS5 HPS6 HSD11B2 HSD17B10 HSF4 HSPG2 HYCC1 IBA57 IDH3A IDH3B IDUA IFT140 IFT172 IFT27 IFT38 IFT81 IGFBP7 IMPDH1 IMPG1 IMPG2 INPP5E INVS IQCB1 ISCA2 ITM2B ITPR1 JAG1 KCNJ13 KCNV2 KCTD1 KERA KIAA0586 KIAA1549 KIF11 KIF21A KIF7 KIZ KLHL7 KRIT1 KRT12 KRT3 LAMA1 LAMB2 LARGE1 LCA5 LCAT LDLRAD2 LIM2 LOXL3 LRAT LRIT3 LRMDA LRP2 LRP5 LSS LTBP2 LYST LYZ LZTFL1 MAB21L2 MAF MAK MAN2B1 MAP2K2 MAP4K4 MAPKAPK3 MASP1 MC1R MCOLN1 MEF2C MERTK MFN2 MFRP MFSD8 MIP MITF MKKS MKS1 MMACHC MNAT1 MOGS MPLKIP MTRFR MTTP MVK MYH3 MYO5A MYO7A MYOC MYRF NAA10 NAGA NBAS NDP NEK2 NEU1 NEUROD1 NF1 NF2 NHS NIPBL NLRP1 NMNAT1 NOD2 NOG NOTCH2 NPC1 NPHP1 NPHP3 NPHP4 NR2E3 NR2F1 NRL NTF4 NTRK1 NYX OAT OCA2 OCRL OFD1 OPA1 OPA3 OPN1LW OPN1MW OPN1SW OPTN OR2J2 OSGEP OSTM1 OTX2 P3H2 PABPN1 PACS1 PAFAH1B1 PANK2 PASK PAX2 PAX3 PAX6 PCARE PCDH15 PCNT PCYT1A PDE6A PDE6B PDE6C PDE6D PDE6G PDE6H PDZD7 PET100 PEX1 PEX10 PEX12 PEX13 PEX14 PEX16 PEX2 PEX26 PEX3 PEX5 PEX6 PEX7 PGK1 PHOX2A PHYH PIEZO2 PIGL PIK3R1 PIKFYVE PITPNM3 PITX2 PITX3 PLA2G5 PLG PLK4 PLOD1 PLOD3 PLP1 PMM2 PNPLA6 POC1B POC5 POLG POLG2 POLH POLR1D POLR3B POMGNT1 POMK POMT1 POMT2 PORCN PPT1 PQBP1 PRCD PRDM13 PRDM5 PROM1 PRPF3 PRPF31 PRPF4 PRPF6 PRPF8 PRPH2 PRPS1 PRSS56 PTCH2 PTPN11 PUF60 PXDN PYCR1 RAB18 RAB28 RAB3GAP1 RAB3GAP2 RAI1 RARB RAX RAX2 RB1 RBBP8 RBP3 RBP4 RCBTB1 RD3 RDH11 RDH12 RDH5 RECQL4 REEP6 RGR RGS9 RGS9BP RHO RIMS1 RLBP1 ROBO3 ROM1 RP1 RP1L1 RP2 RPE65 RPGR RPGRIP1 RPGRIP1L RPIA RPL14 RRM2B RS1 RTN4IP1 RXYLT1 SACS SAG SALL2 SALL4 SAMD11 SBF1 SBF2 SCARF2 SDCCAG8 SDHA SEC23A SEMA3E SEMA4A SERPINH1 SERPINI2 SETX SH3PXD2B SHH SIAH1 SIL1 SIX2 SIX3 SIX6 SLC16A12 SLC24A1 SLC24A5 SLC25A4 SLC25A46 SLC2A10 SLC33A1 SLC38A8 SLC39A5 SLC45A2 SLC4A11 SLC4A4 SLC52A2 SLC52A3 SLC7A14 SLITRK6 SMAD4 SMARCA4 SMCHD1 SMOC1 SMPD1 SNAI2 SNRNP200 SNX10 SORD SOST SOX10 SOX2 SOX9 SPATA7 SPECC1L SPG7 SPP2 SRCAP SRD5A3 STRA6 STS SUCLA2 SUFU SUOX SURF1 SYNE1 TACSTD2 TAT TBC1D20 TBC1D24 TBCE TCF4 TCIRG1 TCOF1 TCTN2 TCTN3 TDRD7 TEAD1 TEK TENM3 TFAP2A TGFBI TIMM8A TIMP3 TINF2 TMCO1 TMEM126A TMEM138 TMEM216 TMEM231 TMEM237 TMEM67 TMX3 TNFRSF11B TOPORS TPP1 TRAPPC11 TREX1 TRIM32 TRIM37 TRNT1 TRPM1 TSC1 TSC2 TSPAN12 TTC8 TTLL5 TTPA TTR TUB TUBA8 TUBB3 TUBGCP4 TUBGCP6 TULP1 TWIST1 TWNK TXNL4A TYR TYRP1 UBE3A UBE3B UBIAD1 UCHL1 UNC119 UNC45B USH1C USH1G USH2A USP45 USP9X VAX1 VCAN VHL VIM VPS13B VSX1 VSX2 WDPCP WDR19 WDR36 WDR73 WFS1 WHRN WRN XYLT2 YAP1 YME1L1 ZEB1 ZEB2 ZIC2 ZNF408 ZNF423 ZNF469 ZNF513
